Paper: PMC11377375
Source: Rummagene, which extracts columns of genes from supplementary tables. Genes are given as human symbols even where the study used another organism, and not in the table's order.

Column: 262_2024_3796_MOESM2_ESM.xlsx-437-Gene_lists_in_the_targeted_NGS_panel_from_Geneseeq_Technology
Genes (87): AKT1, CTCF, CTNNB1, CASP8, ARAF, AURKA, AKT3, BCL2, CCND1, CREBBP, CDK6, NT5E, CDH1, BARD1, BLM, ARID1A, CUL3, CDKN2C, BAX, AR, ASCL4, ALK, BCR, BUB1B, CDK10, ATIC, CTLA4, BRIP1, AXIN2, BRCA2, CUX1, CRKL, BTG2, ARID5B, BIRC3, AMER1, CDA, CEP57, ADH1B, BAK1, BCL2L11, BTK, CCNE1, CHEK1, ATRX, CSF1R, CDK12, CDKN1B, ATF1, CXCR4, AURKB, CDKN1A, BAP1, ARID2, CHD8, AIP, CBL, CHD4, CDKN2B, ADGRB3, ASXL1, B2M, CDK8, CEBPA, AFDN, CD274, ABCB1, CDK4, CHEK2, ALDH2, BRD4, CDKN1C, CCN6, AKT2, BRCA1, ARID1B, ATR, BRAF, ABCC2, BMPR1A, AXL, CDKN2A, ATM, BAD, CBLB, APC, CD74

Column: 262_2024_3796_MOESM2_ESM.xlsx-437-Unnamed_1
Genes (87): FGF19, ERBIN, CYP2D6, CYP2A6, FLT3, GATA4, EGFR, DPYD, DUSP2, DAXX, EIF1AX, FANCA, FLCN, FRG1, FBXW7, EXT2, EZH2, FANCC, GNAQ, FANCF, FGFR2, ERBB2, DLL3, CYP2C19, ERCC5, ETV6, ETV5, FOXO1, CYP2B6, EPHA5, DOT1L, FANCI, DHFR, FAT1, DENND1A, EML4, FANCL, EMSY, FLT4, CYP2A7, DICER1, FOXL2, EPCAM, CYP2C9, FANCM, EPAS1, GATA1, EP300, CYSLTR2, CYP3A5, DTL, GATA6, ESR1, ERBB3, FH, ERCC3, ETV4, GATA3, CYP2A13, DNMT3A, ERCC4, GNA11, EPHA3, CYLD, FOXA1, FANCD2, CYP19A1, CYP3A4, GREB1, GATA2, ERBB4, FLT1, FGFR1, FOXP1, EWSR1, FANCE, ERCC2, FGFR4, EPHA2, EXT1, FGFR3, FANCG, GNAS, EZR, ETV1, DDR2, ERCC1

Column: 262_2024_3796_MOESM2_ESM.xlsx-437-Unnamed_2
Genes (87): MPL, LRP1B, GSTM4, JAK1, KDM5A, KMT2D, MRE11, MAP2K4, IFNG, MEN1, MSH6, MYCL, IDH1, IL7R, MAP3K1, MYBL1, HDAC9, LYN, KDR, MC1R, IKBKE, MET, MTHFR, MEF2B, HNF1B, IFNGR2, KMT2A, GSTP1, KITLG, HGF, MECOM, IFNB1, MCL1, JAK2, JARID2, IKZF1, MITF, IFNGR1, GSTT1, LMO1, KRAS, HOXB13, MAP3K4, KMT2B, IGF1R, MUTYH, JUN, MED12, MAP2K2, MLLT1, IGF2, MDM2, MAP2K1, KIF1B, GREM1, MGMT, MYC, HNF1A, JAK3, LZTR1, IRF2, KIT, HLA-A, MAX, MSH2, GRIN2A, HDAC2, MYD88, HRAS, INPP4B, GRM3, MLH1, MLLT3, IFNA6, LHCGR, MYCN, KLLN, GSTM1, IFNE, KMT2C, MLH3, IDH2, MDM4, GRM8, KEAP1, MTAP, MTOR

Column: 262_2024_3796_MOESM2_ESM.xlsx-437-Unnamed_3
Genes (87): NRG1, NSD1, PRKCI, RAD51D, PRSS3, NQO1, NUTM1, POLE, PDGFRA, NTHL1, POT1, NCOR1, PPP2R1A, PALLD, PIK3R2, PKHD1, PLCB4, PREX2, NBN, PTPN13, RARG, PALB2, NTRK2, RARA, NFKBIA, RB1, PBRM1, RAF1, PIK3R1, RAD54L, PTPN11, PAX5, PMS1, PDE11A, NF1, PLAG1, PRKDC, PRF1, PDGFRB, NOTCH3, MYH9, PHOX2B, PMS2, NAT1, PLK1, PRKAR1A, PDK1, PRSS1, RAC1, PRDM1, PIK3CA, PDCD1, PARP2, RAD51, RECQL4, PTK2, RAD51B, NTRK3, POLD1, NOTCH1, QKI, RAD50, PPP2R2A, PTCH1, NF2, PTEN, NKX2-1, PDCD1LG2, NOTCH2, RAD51C, NRAS, PPARD, POLH, PARP1, PPM1D, PRKACA, PAK3, RAC3, PRKN, POLD3, PIK3C3, RASGEF1A, NPM1, PGR, NTRK1, NFE2L2, PIK3CD

Column: 262_2024_3796_MOESM2_ESM.xlsx-437-Unnamed_4
Genes (88): STAG2, SPRY4, TP53, SF3B1, TNFRSF11A, RHOA, SUFU, RUNX1T1, TET2, SPOP, STK11, TSHR, TMEM127, SETBP1, SDHA, SOCS1, SMAD3, WT1, TMPRSS2, THADA, TOP2A, SMAD2, SMAD7, STAT3, TERT, RRM1, UGT1A1, U2AF1, YAP1, SETD2, ZNF703, XRCC1, TAP1, TNFSF11, SLC34A2, SKP2, TSC2, TACC3, SRSF2, SDHD, TEK, SOS1, RHBDF2, XRCC2, TAP2, RICTOR, SRC, SDHB, XPC, SPRED1, WRN, TPMT, TEKT4, SMO, WAS, XPA, RPTOR, SLC3A2, SDC4, TOP1, SMARCA4, SGK1, SBDS, TNFRSF19, TTF1, RNF43, TSC1, STMN1, SRY, TNFRSF14, TNFAIP3, VEGFA, TGFBR2, ZNF217, SOX2, TUBB3, RELN, SDHC, VAMP2, ROS1, RET, RUNX1, SMARCB1, SMAD4, SEPTIN9, TYMS, VHL, TP63

Column: 262_2024_3796_MOESM2_ESM.xlsx-1021-Gene_lists_in_the_targeted_NGS_panel_from_SYSUCC
Genes (101): NTRK2, FCRL4, SETD2, GPX1, KRAS, DICER1, PLCG1, ECT2L, BRCA1, CNOT4, ROS1, ASH1L, RHOT1, CRKL, SOX2, DNMT3B, TAL1, CDKN1A, XIAP, MUTYH, MTHFR, FZD1, PRRX1, RANBP2, SEC31A, SLC22A16, PCDH18, WDTC1, PHF6, DHX35, EPHA4, LCP1, NCAM2, LRRC7, AHNAK, TTF1, LRTM3, UMPS, RARA, RSPO2, TENT5C, ACTG1, BCL6, HMCN1, MDM2, ABCA13, MAPK3, PTPRD, CDA, FBXW7, CCND2, IL6ST, CSNK1A1, GNAQ, IDH2, FLT1, TENM3, GLB1L3, EPHA3, TPR, XRCC2, SGCZ, ARID1B, TLL2, TP53, BRSK1, NRG1, APOBEC3B, ELAC2, COPS2, AXL, PTPRB, HSD3B1, C8orf34, H2AC16, SUCLG1, SMC1A, OGDH, IGF1, P4HB, CYP1B1, FN1, CHD9, FANCC, KEL, PPM1D, TCF7L2, NFE2L3, ETS1, JAK1, ZFP36L2, ITGB3, PDGFRA, POLD1, HCN1, ABL1, SPRR3, NFKBIA, H3C7, ERCC5, BAZ2B

Column: 262_2024_3796_MOESM2_ESM.xlsx-1021-Unnamed_1
Genes (102): MLLT3, MTRR, ACVR1B, LEF1, NKX2-1, ABCB1, UPF3B, BRWD1, H2AC17, BRINP3, NTRK3, HNF1B, GLI1, KIF5B, EPHA5, ARID2, NCF2, PLCG2, SPSB4, TUBA3C, CDKN1B, GRB7, SMC1B, RPTOR, H3C8, MCC, TSC1, LRRK2, CPS1, B2M, G3BP1, RAC1, ZFPM2, RASA1, MYC, RB1, DNMT3A, ZMAT3, BBC3, PIK3C2A, SF3B1, TBL1XR1, LRP1B, CSF1R, SEMA3A, CHFR, AKAP9, BCL9, SLC67A1, SOX9, CCND3, PCSK6, FANCD2, PDGFRB, TERT, ARAP3, PPP1R17, EPHA7, ELF1, PRX, JAK2, PTPRK, FLT3, ETV1, BRCA2, SGK1, NSD2, KMT2C, POLE, TRAF2, FNDC4, CYP2A13, CSNK1G3, CACNA1E, DOCK2, XPC, IGF2, NRP2, RIT1, HDAC4, ASMTL, DHX9, OMD, FGF10, MDM4, ACTG2, PABPC1, IFNG, TLR4, NKX3-1, CDH11, GNAS, SUCLG2, CCNA1, IMPG1, ERG, RSPO3, CNTN1, FGF19, ITK, HSP90AA1, EED

Column: 262_2024_3796_MOESM2_ESM.xlsx-1021-Unnamed_2
Genes (100): DOT1L, TLX3, EEF1A1, SNCAIP, SLC22A2, PSG2, PIK3C2B, MYCL, TRAF7, FANCE, USH2A, FOXA2, CDKN2A, LYN, FAP, ITSN1, PABPC3, PCSK7, EPHB1, H3C10, TSC2, TUBB3, RUNX1, SULT1A1, PALB2, HNRNPDL, NOTCH1, FGF12, ELF3, TET1, RBM10, BCORL1, NCF4, MPL, BRD4, RUNX1T1, RASGRP1, ASXL1, GSK3B, TBX15, ABCC1, IGF2R, HDAC9, TET2, CTCF, HSP90AB1, ING1, JAK3, CHI3L1, CTLA4, KLF4, G3BP2, XRCC1, BTLA, IFNGR1, CDH18, ASPM, MCM3, SPTA1, DOCK7, NRXN1, MMP11, FGF3, ERRFI1, PPP6C, NSD3, CADM2, BAP1, SEMA3E, MUC5B, PTPRO, ETV5, FLT4, RNASEL, POT1, DIAPH1, CYP2C8, ALB, PLK1, PDK1, CCNB3, SPOP, EPHB2, GRIN2A, MED12, AKT1, ZIC3, RAD50, NLRC3, CCNE1, MAF, LGALS8, OPCML, SLX4, GLI2, CNTN5, BBS9, ARFGEF1, SH2B3, ACVR2A

Column: 262_2024_3796_MOESM2_ESM.xlsx-1021-Unnamed_3
Genes (102): TBX22, GLI3, BRIP1, PDCD11, BCAS1, CTNNA2, CD274, WIPF1, CCT3, SDHA, AKT2, SLC22A3, TFDP1, HECW1, CTNNA1, FGF14, TGFBR2, MMP2, EGFR, MYH11, INHBA, GRM3, TRIM24, FASLG, CYP2D6, GAB2, PRKN, MYCN, PTPRS, XRCC3, ACVRL1, ZNF217, JUN, ASTN1, LIFR, PLXNA1, IGF1R, SEMA6A, EPHB4, PRDM16, BUB1, CDH23, RUNX2, RBL1, DIS3L2, JARID2, PAG1, FGF4, HOXA11, ESR1, ABCC11, CHN1, HSPA8, TUSC3, SH2D1A, H3C11, KLHL6, PSIP1, USP6, SUZ12, RAD51, MDC1, EGFL7, PIK3CA, CDKN2B, MAP2K1, ROBO1, SRC, FANCF, AMOT, H2BC5, NOD1, TMEM132D, PPP2R1A, FOXO1, SNTG1, ETV6, PIK3C2G, FOXA1, DPYD, CALR, NTM, TSHR, ARFGEF2, RECQL, SMAD2, ELMO1, ATM, LZTS1, NCK1, CNTNAP1, BCR, OR11G2, MRE11, GSTM5, BARD1, MEF2B, NOTCH2, CRLF2, IGLL5, SRD5A2, EPHB6

Column: 262_2024_3796_MOESM2_ESM.xlsx-1021-Unnamed_4
Genes (102): SLC34A2, MEN1, KALRN, ZNF384, ELN, EIF1AX, CIITA, TFDP2, CTNNB1, TNFSF11, PIK3CB, USP8, TMEM127, STAG2, RAD51B, SVEP1, ARHGAP29, ELOC, PTPRT, MYD88, MAP2K2, MN1, H2BC11, REL, TRIM58, BTK, RECQL4, MACF1, NUMA1, CRNKL1, SDHAF2, YAP1, WNK1, FOXO3, ADAM29, PSMB1, CAMTA1, PAK1, EWSR1, ADGRL2, EPOR, GABRA6, KDM5A, SH3PXD2A, DLC1, HDAC1, SNX29, DRGX, KNSTRN, HSPD1, PLXNB2, ANGPT1, FGFR1, HEY1, MYH14, OR2T4, GMPS, PARP1, ROBO2, ERBB2, PDE4DIP, PRDM1, HOXA13, NOTCH3, BIRC3, INPP4A, AKT3, FOXL2, FANCG, ATR, CYP3A4, RXRA, MECOM, NOS3, BCL2, TXNIP, BCL10, CDKN2C, CCT5, EXT1, ASXL2, SRGAP1, PIK3C3, U2AF1, CNTNAP5, ABCC2, GSTP1, CDC73, NCOA3, MS4A1, IKZF2, FAT3, IKBKE, CTNND1, EGR3, SERPINA7, CDK13, PREX2, H4C9, SMAD3, KLK1, FGF23

Column: 262_2024_3796_MOESM2_ESM.xlsx-1021-Unnamed_5
Genes (102): VEGFA, TNN, HSPH1, GUSB, PRKAR1A, NCOA4, RELN, RAD51C, PSMB5, SDHB, CRTC1, CYP3A5, EXT2, TMPRSS2, PTPRU, GNA13, IKZF3, CARD11, NBN, CLDN18, ZNF521, MNDA, WNT5A, LPP, INPPL1, H1-2, MYH9, PIK3CG, BMPR2, RET, ADAMTS5, MEF2C, GATA1, H2BC12, ERBB3, PDGFB, H3-4, FGFR2, CASP1, CEBPA, SRGAP3, EZR, VEZF1, IKZF1, ROBO3, DMD, STAT3, ALK, FOXQ1, BCL11A, TRIO, KAT6A, HGF, PAK3, TFE3, SLCO1B3, CHD1, FANCL, CCT6B, SOD2, KDM5C, PRF1, SMAD4, NPM1, YY1AP1, DTX1, PAX5, ATRX, FOXP1, COL1A1, MET, NUP107, ABCG2, TCF12, ANK3, PNRC1, PIM1, NOTCH4, MAD1L1, ATIC, MSH2, EPPK1, CDH1, EME2, CUL3, MAP2K4, CUX1, SHH, NUTM1, KRTAP5-5, TYMS, HOXA3, FAT4, ARHGAP35, SETBP1, RYR1, EIF2AK3, SYNCRIP, OR4A15, EMSY, FGF6, BCL2L1

Column: 262_2024_3796_MOESM2_ESM.xlsx-1021-Unnamed_6
Genes (102): CXCR4, EP300, GATA2, TNFAIP3, H3-3A, MITF, ANKRD11, PDILT, TP53BP1, RAB35, NCOR1, CILK1, DNAH6, HOXA9, APC, PTGS1, NRAS, CHEK1, STK11, FRMPD4, ROCK1, DUSP22, MNX1, ABL2, FGFR3, L3MBTL1, H2BC17, NQO1, F8, FLG, PASK, FUBP1, FANCM, SYNE1, NCOR2, INSR, ERBB4, NUP210, IL7R, MSH3, ZNF638, COL2A1, SOS1, TRPC5, TYR, PIK3R1, PTCH1, ARID4B, TCF3, CYLD, HNF1A, MYO3A, FCGR1A, ZBTB16, EPS15, SETDB1, MAP3K1, PRKAA1, PBRM1, KAT6B, EZH2, BCOR, VIM, SI, RYR2, COL26A1, GNG2, RFC1, AGO3, CSF1, LRP2, WSCD2, SRSF2, HLA-A, SDHC, CASP8, CD22, CLP1, CHD1L, BNC2, SLIT1, CASQ2, ATP11B, AURKA, DCC, KDM6A, RHOA, TGFBR1, OR4C6, IL10, MGA, RAD51D, C1QA, BCL11B, POLQ, ADCY1, VHL, MAGI2, SMARCA4, PKD1L2, H1-3, CDK12

Column: 262_2024_3796_MOESM2_ESM.xlsx-1021-Unnamed_7
Genes (102): VTCN1, C1S, MAML2, EIF3A, HLA-B, COL5A1, HOXB13, BCL2A1, KCNJ5, NF1, DAXX, AR, ANKRD30A, POM121, AMER1, UBE2D2, LAMA2, LRP4, FAS, IRF4, FAM131B, SRSF7, ZC3H11A, BPTF, NUP93, SLIT2, MYOD1, PCK1, H3C2, SOX10, CBFB, H3-3B, PAX3, OR5L2, CDK4, RAC2, SUFU, MLH1, RICTOR, SDHD, TNFRSF14, PTCH2, CHD4, NCSTN, DNAJB1, AURKB, SMARCB1, GPC3, ICOSLG, ARID5B, MSH6, PKHD1, THBS2, TP63, HOXC13, RPGR, CSF3R, ERCC1, CBLB, RGS3, SF1, CD33, FUS, INPP4B, ACACA, DYSF, SBDS, KDR, GALNT12, NR1I2, TCF4, WRN, ATP12A, PTGS2, WWOX, CHEK2, CLSPN, FGFR4, EML4, PIK3R2, IL1RAPL1, PER1, NSD1, MAPK1, BLM, CYBA, ZNF750, FCGR2A, DDX3X, SIN3A, H1-4, PRKCB, TRRAP, MIB1, GFRAL, TAF1, EPAS1, FLI1, ERBIN, AFF1, MSH4, RAD52

Column: 262_2024_3796_MOESM2_ESM.xlsx-1021-Unnamed_8
Genes (102): IRF6, RINT1, ARAF, NDUFA13, TOP1, RPS6KB1, BCL2L11, IRF2, WASF3, H2AC6, AXIN1, HOXD11, CD5L, IL21R, NTHL1, ARNT, ZFHX3, PDCD1, FAT1, BMPR1A, TCL1A, PGR, TP73, LRP5, STAG1, EIF4A2, ERCC3, PMS1, DDR1, DDX5, EPC1, TJP1, MLH3, SMARCD1, SYK, WT1, DNM2, SERPINB3, GIGYF1, CIC, PRKCI, NUP98, FAM135B, GATA3, KCNQ2, COL5A2, OR6F1, NR2F2, CHD6, CBL, CSMD1, ACIN1, HLA-C, PLAG1, FCGR2B, MST1R, ERCC2, CDK6, RAD54L, ABRAXAS1, EPCAM, KEAP1, FXR1, SLC16A1, NF2, ID3, WWP1, SMO, MSN, H3C3, SF3A1, H3-5, FLNC, MAX, FH, E2F3, AFF2, BRD2, MAML3, CYP19A1, TSHZ2, PAX7, POM121L12, RAD21, PTEN, CBR1, MIOS, ZNF804B, PTPN13, ADGRA2, TAF15, SOX17, ATP1A1, NAP1L1, UBR5, HRAS, ANKRD30B, SCUBE2, CLTC, RHEB, C3orf70, LATS1

Column: 262_2024_3796_MOESM2_ESM.xlsx-1021-Unnamed_9
Genes (100): CYP1A1, CBR3, MAP3K13, EPHA2, IRS1, FANCA, ATP2B3, DNMT1, CHD8, LRP6, STAT1, PMS2, NR4A2, ACTB, CD74, MTOR, FCGR3A, UGT1A1, AFF3, LATS2, GPS2, ERCC4, MSR1, PLCB1, RAF1, KDM2B, SFPQ, COL5A3, PDCD1LG2, RHOH, SLC1A2, EIF4G3, KMT2A, DEK, EBF1, IFITM3, TSHZ3, AXIN2, PRKDC, PHF1, ZFP36L1, DDR2, CDK8, WWP2, APEX1, GNA11, TLE1, EPHA1, MCL1, FAT2, RNF43, PTPN11, IDH1, H2AC11, ESR2, CSMD3, TEC, IL6, ARID1A, SERPINB4, CNOT3, RPS6KB2, OBSCN, TAF1L, IRS2, BRAF, XPO1, SPEN, PTPN2, BCL3, HLF, ASCL4, HCLS1, CCND1, TOP2A, CREBBP, SMARCE1, FYN, SDC4, WDR90, P2RY8, NAV3, RAD54B, LSMEM1, TBX3, POU2AF1, GKN2, SOCS1, PC, NTRK1, NFATC4, FMN2, H3C4, NFE2L2, MRTFA, KIT, BRD3, HOXD13, FLCN, TPM3
